Paper: PMC6211482
Gene lists read by software from the paper's tables and supplementary files (Rummagene). Names were converted to human gene symbols, whatever the organism studied; row order is not kept.

Column: 12864_2018_Article_5169.nxml--Unnamed_0
Caption: by the SBT approach and the TruSight HLA Sequencing Panel (Additional file 2: Tables S6-S**1**)  WGS-based HLA genotyping accuracy that indicates how many HLA types were correctly determined with ALPHLARD, OptiType, PHLAT, and HLA-VBSeqHLA-AHLA-BHLA-CHLA-DPA1HLA-DPB1HLA-DQA1HLA-DQB1HLA-DRB1Total
Genes (8): HLA-DQA1, HLA-DPB1, HLA-A, HLA-DRB1, HLA-C, HLA-B, HLA-DPA1, HLA-DQB1
